Paper: PMC5121659
Gene lists read by software from the paper's tables and supplementary files (Rummagene). Names were converted to human gene symbols, whatever the organism studied; row order is not kept.

Column: srep37885.nxml--Gene
Caption: HPRT were obtained using primers synthesized (Integrated DNA Technologies, Coralville, IA) from published sequences (**Table 1**)  Real Time PCR Primer SequencesALPOCNRUNX2TRIP-1GAPDHHPRT
Genes (5): BGLAP, EIF3I, GAPDH, HPRT1, RUNX2
